Paper: PMC4802392
Gene lists read by software from the paper's tables and supplementary files (Rummagene). Names were converted to human gene symbols, whatever the organism studied; row order is not kept.

Column: main.nxml--Gene
Caption: p = 0.04, and rs2340721 [ATF6: OR 0.21; 95% CI 0.04–1.0; p = 0.05] (**Table 2**)  Univariate (p value) and multivariate analysis (p value adj) of the candidate single nucleotide polymorphisms for the development of new-onset diabetes after transplantationPRDM14PPARGPPARGC1AHNF4AATF6KCNJ11SHANK2IL-17RBIL-17ESHPRHITPR1PPP2R5CITGA2CCL5ZNRF4NDST1IL-17RADIAPH3IL-6ABCC8GRIN3AIL-2IL-7RENPP1IL-4HNF1ASLC30A8TCF7L2ITGA1KIDINS220
Genes (28): ITPR1, DIAPH3, IL6, CCL5, ZNRF4, PRDM14, IL17RA, ITGA2, NDST1, ITGA1, KIDINS220, SLC30A8, IL2, HNF4A, KCNJ11, IL4, HNF1A, GRIN3A, ABCC8, ENPP1, PPARG, TCF7L2, SHPRH, PPARGC1A, SHANK2, PPP2R5C, ATF6, IL17RB
